Gene lists read by software from the paper's tables and supplementary files (Rummagene). Names were converted to human gene symbols, whatever the organism studied; row order is not kept.

Genes (7): ATP5PF, F2, F3, F5, F7, F8, F9
Column: ao1c07218.nxml--formulation_code
Caption: all formulations was found to range between 85.9 ± 8.192 and 95.2 ± 4.25% (**Table 4**)  Gelling Capacity and Percentage Drug Content of Prepared Formulations of AZM In Situ GelF1F2F3F4F5F6F7F8F9

Paper: PMC9280958
